Source: Rummagene, which extracts columns of genes from supplementary tables. Genes are given as human symbols even where the study used another organism, and not in the table's order.

Genes (39): PPRC1, NVL, EMG1, E2F3, IGFBP4, MEGF8, B4GALT4, ANXA2, RRP1B, CTNND1, IL27RA, ARHGAP4, CRELD1, POLR3C, CLPTM1, RBP4, NPM3, COIL, RGS19, SNAP25, ECE1, ZBTB20, RBM34, RPL36A, PDLIM5, FAM216A, GNL2, ABCC3, RPL17, PTPRK, PALLD, MYRF, HIF1A, ALDH3A2, RPL18A, SIM2, PDCD11, NACA, NOLC1
Column: fphar-10-00542.nxml--Gene_Symbol
Caption: negatively correlating with log10IC50 values less than R = -0.50 negative are summarized in **Table 2**  Correlation coefficients of mRNA expression to log10IC50 values obtained using COMPARE analyses for 47 NCI cancer cell lines and genes function obtained from gene cards and gene atlas databasesRRP1BEMG1NPM3COILARHGAP4RPL18APDCD11IL27RAPOLR3CRPL36ANOLC1RPL17E2F3RGS19GNL2RBM34PPRC1NACAFAM216ANVLCLPTM1PTPRKCRELD1CTNND1PDLIM5ZBTB20ALDH3A2IGFBP4MEGF8PALLDSIM2ECE1MYRFSNAP25HIF1AB4GALT4ANXA2ABCC3ANXA2P3RBP4

Paper: PMC6536578
